Paper: PMC12226720
Gene lists read by software from the paper's tables and supplementary files (Rummagene). Names were converted to human gene symbols, whatever the organism studied; row order is not kept.

Column: HEM3-9-e70169-s001.docx-1-Driver_gene
Genes (5): SRSF2 JAK2 SF3B1 U2AF1 CALR
